Paper: PMC12381143 (part 1 of 3)
Gene lists read by software from the paper's tables and supplementary files (Rummagene). Names were converted to human gene symbols, whatever the organism studied; row order is not kept.

Column: 41467_2025_63119_MOESM11_ESM.xlsx-Figure_1g-Unnamed_1
Genes (2008): ARL6, CCNY, DAB1, ZFYVE19, SIRT5, RIMS4, DHRS13, ATP12A, GABRB2, PLA2G15, SLC30A1, HTR2A, ATP5PO, NTNG1, PPP1R3G, RAD23B, FMN2, PEX5, AHNAK, NUAK1, SHB, GSE1, UBE2M, SLC35G2, BRCC3, DYNLRB1, LRFN5, STIP1, UBA6, PSMD14, CALHM2, ATP6V1C1, CCDC28A, PITPNA, MRPS18B, PIK3CA, SGTA, PLXNC1, CA5B, TMEM200A, RAP2A, HYCC1, HMGCLL1, GNG4, SDHD, ANPEP, OSMR, UBE3A, ARHGAP12, TMSB4X, ABRACL, RPAP1, ARPC5, MYL1, UBR2, PALM3, SNX3, BCAT2, RMDN3, PEF1, PI4KA, HMGCS2, CIAO2B, EXOC6B, CIBAR1, ADCY3, AS3MT, PBX1, NDUFB10, DENND1A, KCTD13, CUEDC1, CARMIL3, RAP1GAP, SRGAP1, MTFMT, FIS1, PCMT1, ARPC3, ALAD, CCDC22, GRIA2, THEM4, RAC3, ANKIB1, MAPK8, GRIA3, ATP6V1A, CCDC127, AKR1E2, PIP4K2A, GCA, LPIN2, GOT1, COPS7B, CDH6, GFUS, BAD, IPO4, NDUFB11, ARFIP1, PRKCG, NDUFAF6, MTUS2, SIK2, SNX27, SIRPA, TMEFF1, SUGT1, MAP4K2, IQSEC1, CRMP1, VTI1A, HDAC6, TMEM151B, MINDY2, PLXDC1, MBLAC1, PDLIM1, RPL22L1, C1QBP, COX6A1, NCKAP1, FAM171B, PTPA, HBS1L, NDUFA6, MRPS6, MRPS24, PIR, GAA, FIBP, SPAST, NGLY1, SAMD14, PSD, PSMF1, KIF21A, CLVS1, RABGAP1, GUCY1B1, XKR6, SLC16A3, SPRED1, DSCAML1, QNG1, WASF1, TLN2, HRAS, TRAPPC10, KCTD1, PDPK1, CUL2, GBE1, SEPTIN11, LIN7B, NUDCD3, MAP1S, EPHB3, PIK3R4, WDR48, PDE4B, VPS8, USP5, HTATIP2, TOMM40L, DPP6, PIH1D1, HCN1, GOSR2, AARS1, ADD2, UFC1, PARG, NDUFAB1, PSMC1, BABAM1, CSPG5, MAT2B, TRAPPC5, GLOD4, PACSIN3, HSPA1L, HSD17B12, REEP1, KIFAP3, HEATR5B, NDUFV2, VPS33A, GPAT4, PLCD3, GALE, CYP46A1, KCTD8, KIF5B, ACSS1, CYFIP2, KALRN, CYFIP1, CARM1, PPP1R12C, SEPTIN14, MRPL12, CMPK1, KIFC3, NRBF2, PRRT3, APBB3, ATP2B3, YRDC, ADISSP, NAV3, TENM2, OPHN1, VHL, RFK, CHMP6, SNF8, DENND6B, KIF1A, ADCY9, TBCD, RGS19, ENSA, SPON1, CDK5, ABCG4, PRKAA2, RMND1, MARK3, TPD52L2, ANKRD49, PEBP1, PTPN5, SERPINE2, TNR, APC, FBXL15, ATG13, CNOT4, MACF1, OPA3, SHISA7, ICA1, TBCE, MAGED2, HINT3, SYT7, TRIQK, SLC44A2, AURKA, PAK2, NUMB, PIN4, MT-ND2, SLC8A1, HGS, SLC13A3, TBC1D7, SNTG1, SH3BP1, SPRED3, ELAVL4, PDCD10, ITGB1BP1, HYCC2, FAXC, DENND4B, BAIAP3, HPCAL4, DCUN1D1, GNG3, PNKD, UNC119B, IQGAP2, GNA13, NCOA7, PPP1R14C, TRAPPC14, SHC3, DNM2, NENF, GGA1, ME1, DNPEP, ASAP1, NPTX2, NDRG3, VAMP2, OCIAD2, DOC2A, MRAS, ARHGAP25, NFS1, ARL15, CD44, ALK, GPRASP1, CHMP4B, KRIT1, MB21D2, LYPLA1, TOM1L1, SYT2, NUDT16, NDUFA12, MT-ATP8, SGTB, MTX2, ABCC1, NF2, TBL1X, GRAMD1A, NRXN1, GHDC, MAPRE1, MECR, NAAA, ACE, KCNA6, TTC7B, SLC25A25, SNX30, TNPO2, KRAS, MYO5A, CACNA1I, VTA1, PHF24, NDRG2, FAM107A, PPTC7, HSD17B11, UBE2E3, VBP1, OLA1, GPR158, CLNS1A, DKK3, PEX1, UBE2V2, TBKBP1, CUL1, CRKL, JPT1, MON2, RAB5A, PAK1, CKB, MACROD2, PITHD1, DOCK7, DLG4, PTPDC1, STXBP1, CALCOCO1, LRRFIP1, GAN, KBTBD4, NDUFA3, PPP6C, CASK, GLTP, PRPH, CLEC2L, GID8, TUBB6, YWHAQ, AP2S1, TMEM9, ABCB9, TXNDC12, EPHX2, RP2, BMPR2, NRXN2, NDRG4, GMPR, TUT7, IFT74, NDUFS4, UAP1, IAH1, NOAZFP, COL24A1, FHIP1B, GET3, UNC5A, ANKRD27, FOLH1, FAM3B, NR3C1, COX7A2L, PPIP5K1, GRIN3A, MT-ND1, LZTFL1, CDC42BPB, CDV3, APPL1, TNPO3, AZI2, ARIH1, MTX1, WLS, IFT172, NUTF2, CHKB, ISCA2, PPA2, THTPA, MAPK8IP3, ABI3, CSMD1, CHRNA4, CAND1, MAN1A1, SMAP1, KHNYN, RAPGEF5, RPGR, LRP1, DYNC1I2, VPS25, RMC1, BICD1, GOLGA3, IGSF9B, NUCB2, EFHD2, ACLY, FAM185A, IMPDH1, FGGY, SMG7, HSPA4L, PPP4R4, ACTR3B, MYD88, RABGGTA, RAB4A, NYAP2, GDPGP1, LARS2, SOX8, CHD5, MTHFD2L, GOLGA1, RADIL, BCL2L2, ATP2A3, NMT2, SYTL2, FMNL3, GMDS, NUDCD2, FABP3, MTCL1, FRS3, PLIN3, BZW2, UBFD1, RALGAPB, WNK2, BABAM2, NAF1, TPM4, STUB1, IGSF8, PID1, NUB1, ARF4, CAMKK2, GATD1, DMAC2L, SGIP1, PDK1, GPSM1, PTGES2, NAPB, SPARCL1, UNC13B, CADM1, PDLIM4, WDSUB1, SLC25A11, SLC3A2, PDE4C, ITM2B, RABEP1, COA7, COPS3, RELCH, HSD17B4, USP6NL, CRIP2, UCKL1, PRRT1, CHCHD6, RAB28, CSHL1, CDH20, ARF1, NIPSNAP3B, GPRASP2, PPP3R1, CNTN3, ADGRB3, CCDC9, LGI4, RNF214, NTRK2, HINT1, NDUFB7, PPM1A, LINGO1, SDK2, STK38L, PCLO, APBA1, RAPH1, ZDHHC2, NAP1L5, ADCY8, HDDC2, PAM16, ABHD17C, MXRA7, SIK3, HSPBP1, MYL6, LRRC58, TTLL12, DTX3, AP3D1, ANAPC5, ACVR1B, ARMC8, SFXN3, DISP2, ABL1, GRK3, PHF1, UBXN2B, BAALC, AFAP1, TOM1L2, ROCK1, RAC1, ARPP19, ABCA1, FAF1, PANK2, DEPTOR, ABCD3, DGAT1, PITPNM1, PRDX5, HMGCL, ARFGEF2, PPP2R5C, TSPAN9, ALDH1B1, NETO2, GIGYF1, GSDME, SLC1A4, DENND4A, FBXO42, GFOD1, AHNAK2, TPRG1L, ARHGAP31, CIT, TNFAIP3, PALM, KCNB1, PRPS2, RIT2, NDUFB9, USP12, GNPDA1, EPHA10, TTBK2, OMG, CELSR2, GRK6, EPN1, DNER, UTRN, SLC4A3, PRUNE1, RAB11FIP2, UGP2, PDE11A, PLSCR3, CADPS2, NLGN2, PTP4A1, FRMPD3, TWF2, PCNX3, GAP43, SEZ6, RTKN, PLD2, GART, ARPC4, DMTN, KCTD17, KCNC2, NAT14, PLSCR4, DENR, GRIP2, FBXO27, CCDC136, FLRT1, CUL4A, IPO7, DIP2B, PICK1, DYNC1H1, NECAP1, SLC4A8, SEC23B, KSR2, CNTN4, ZBTB16, CRBN, GSTA4, GLMN, PPP4C, BBS4, GABRG2, CCDC85C, R3HDM1, CORO6, SGCE, SH3BGRL3, KCNA2, ARHGDIA, RAB12, ALPL, RSU1, TRPV2, NTM, AGFG1, VIPAS39, UVRAG, DDX19B, HDAC5, KIAA0319, VPS35L, KIF1B, RGL2, TMOD2, NKIRAS1, PPP6R3, LMTK2, IGBP1, GABRB1, CYB5R1, HDHD5, CTH, L1CAM, PBDC1, CERT1, TMEM14C, WNK3, VPS18, FLT1, DCPH1, RABGAP1L, GSKIP, INPP5F, SUCO, WWOX, ENAH, DSTN, PSMC3, VPS52, SGSM1, PITPNM3, ARL3, MCRIP1, KIF5A, TSLIG3C, AIDA, TIPRL, CYRIA, JAK2, ATP13A3, GSK3A, ARHGEF7, ATP5MF, MICAL2, SPRY2, CPNE5, NDUFAF4, MTMR7, HCN3, LASP1, ENOPH1, CYB5R3, PTPRT, CPLX3, MFHAS1, SPTAN1, FEZ1, IKBKG, BLTP3B, DPP3, DIPK2A, RTN4RL2, SHC2, SLC25A44, KPNB1, MAGI2, GAPVD1, NXN, STX5, WASF3, LIPE, EXOC3, ULK3, ABCG2, PDAP1, CACNA2D2, AP3M1, MAP3K12, OPA1, SNX4, LZTS1, ASS1, DDN, AP2M1, RALGAPA1, PON2, PDF, PSMD6, DUSP3, LPGAT1, GPSM2, VAMP1, RIPOR2, SORCS2, TESK1, PCDHGA4, LXN, CLCN2, PRKCB, GNAI1, EMB, S100A16, RBSN, GSPT1, NOA1, UBL4A, OSBPL9, SLC20A1, HPRT1, SYT12, TBCB, ACTR1A, ATP6V0A1, TYW5, RHEB, SPRY4, NT5C, MYADM, TOLLIP, ECD, PLGRKT, MAP2, ARPIN, PPP1R12B, CTPS1, MIEN1, MRPL10, UQCRQ, GGA3, R3HDM2, AP3B2, F8A1, UFM1, CNTN1, TRAPPC6B, CCDC120, TAMM41, EFL1, KIAA1549, ARHGEF18, FGFR3, PDCD6IP, PTK2, ACOX1, ATN1, KBTBD2, PDCL, STMN1, CHMP2B, FAM131B, DCTN5, IARS2, CUTA, ZNF385A, TUBGCP2, ARFIP2, ARF5, GNG7, MAP4, IKBKB, MIEF2, CFL1, ZNF385B, COPS6, SLC35F1, UBQLN4, SVOP, SHD, RHBDF1, THBS4, TTC8, RAF1, FADD, QRSL1, RAP2B, KTN1, ARHGAP44, RAP1GDS1, CHMP1A, RAP1B, FLAD1, CYRIB, VPS26B, RIMS3, GCC2, ANKRD28, TTC9C, PAFAH1B1, BCL2L1, CHMP2A, NDUFB6, UCP3, ACBD6, YWHAG, OSBPL7, COMMD10, SH3RF1, KCNT1, PECAM1, PHKB, ACTR1B, RAB11FIP1, DVL1, TMEM237, BASP1, CCDC177, SEC24C, SH3BP4, MLLT11, DPH7, SHTN1, DIRAS1, AP2A1, TECPR2, PFKFB2, PIK3CB, SH3GLB2, COX6C, DLGAP1, VCL, DCTN1, ATG14, LCP1, ANK3, IRAK1, PLPP6, NME1, METTL13, AHCY, WDR20, RABL6, FDX2, COMMD6, VPS16, KSR1, CCDC158, PRXL2B, NDUFB5, GSTK1, SPTBN2, NDUFA7, PSMB3, ATAT1, FZD2, APOE, EVI5, TBC1D1, CTNND1, PGM2, PXN, CHADL, CLPTM1, MAP7D1, STAM2, FUT9, GMPR2, IGLON5, XKR4, LIMK1, CD47, NIPSNAP2, CNNM3, TMEM121B, SYP, RNF114, GMPPA, CAPNS1, LGALS1, ZFYVE27, PLXNA2, TSPAN14, VTN, ICMT, DYNC1LI1, UBE2L3, MTPN, POR, EPHA5, PRPSAP1, PLXNB1, MROH1, HINT2, TSLIG1, BCO2, SH2D3C, ASPSCR1, ARMCX4, SFXN4, MICAL1, NF1, GRID1, CA7, SLC25A27, BSG, PTAR1, KANK4, MTURN, TOM1, FAM217B, COPS5, PLAA, SESTD1, NUDT2, TBC1D17, GNAO1, LDHB, UCHL3, CHMP3, SERPINI1, TRPC4, GPC6, PTPRR, GPX1, STX16, PARVA, ELMOD2, HECA, TK2, HAGHL, NDUFV3, RAB11FIP5, NTMT1, RND2, FXYD6, CAP2, PSMD2, CYLD, KCND1, B3GLCT, DIXDC1, SKP1, SEPTIN2, DPF2, AGK, MOCS3, JCAD, GRM7, SAMD4B, GOLPH3, BTBD17, FAM110B, ARFGAP3, LRRFIP2, MEGF9, ATG101, STRN3, MIMS2, PPP2R5E, ADRM1, UBA5, SLC4A10, RAB8B, WDR37, TRAFD1, ULK2, TTC1, GGA2, EPB41L1, GUCY1A1, PSMC5, SHANK1, PXMP2, SZT2, SPIRE2, PGM3, ADAM22, TAX1BP1, USP46, UBXN1, DYNLL2, DENND10, FAM171A1, ATP6V1F, MYL9, CDS1, TBC1D23, PRKAR1B, PPP2CA, MAP3K9, COPS7A, CLU, SAMM50, ZDHHC5, ADCY5, ABI2, KIF2A, CBR1, CUL4B, NRBP2, STAM, IMMT, KCTD21, ANKFY1, DEF8, DPYSL3, EXOC1, RBX1, VPS36, NDUFS8, VPS9D1, SORD, MAP3K7, ARL6IP4, BAIAP2, NAGK, GPR22, PTPRS, NEDD8, RLBP1, MYL6B, DPYSL5, ATP6V1G1, ESAM, PMM1, ARC, PLD3, ACYP1, ALDH2, HCLS1, CNRIP1, ARHGAP5, VPS33B, SCRN3, ATXN3, STS, DRP2, CC2D1A, PDXK, PTP4A3, ZDBF2, RCOR1, HCN4, RAB3IP, PODXL2, CUL5, ADGRB1, HTT, AMPD3, CIAPIN1, NACC2, SNX12, INPP5A, SGSM3, TTC9B, HAPLN3, ARHGDIB, COX5A, TUBGCP4, BCAS3, ENPP1, BPNT1, ERBB4, PCDH10, DDC, SLC9A6, SH3GLB1, PGM1, PPFIA3, ALDH16A1, BAG6, YARS2, NEU4, R3HCC1, TGFB1I1, DCLK1, DGKQ, GNAZ, COPS4, NUDCD1, RHBDD2, PIP4K2B, DMWD, CNTFR, TRAPPC11, FKBP1A, STX7, EGFR, STRN, ATP2B1, GAB2, ODF2, NGEF, FAM131A, DDAH2, GNPAT, COMMD1, SLC8A3, TMEM169, EMD, ACTR2, RGS20, LZIC, CASKIN1, CDKL5, SNX25, NME2, GNB1, USP9X, SLITRK1, RAB5C, MAST1, GRK5, ADGRL2, WASHC1, SPPL2B, OCRL, USP35, PPP2R2B, TUB, TRAPPC3, SSH1, ACTR10, OXR1, DGKZ, GSK3B, OLFM3, SRA1, CAMSAP3, MRS2, AKR1A1, BBS2, PEX6, OSBPL2, NOS3, TIMP2, GPD1L, VPS53, CSPG4, SLC7A3, PCYT2, NAP1L1, HTR1A, ABTB3, EFNB2, NPR3, TGFBRAP1, AP3M2, COX7A2, CLDND1, RCAN1, OPCML, SH2D5, MON1B, SORCS3, GNB4, NLRX1, AKAP11, DUSP28, CFAP36, MAP6, SLC12A5, RIN1, MAN2C1, SLC13A5, STX1A, GABRA3, TFG, MTOR, UBA7, SLC7A1, PCDHGA8, PCSK2, CLOCK, EPB41L3, WDR26, WDR54, APEH, LRRK2, KIF13A, PSMD8, PPP1R2, VCPIP1, RAB24, PSMD1, SEC61G, BBS5, CRTC3, TPM3, RASAL1, USP15, DNAJC15, PHACTR1, SLC25A36, POLR1C, DOK6, DYNC2I2, BIN1, KCNH7, ABHD11, AKAP5, FBXO38, CSAD, GAPDH, NYAP1, CEP41, TRIM9, ENO2, TUBG1, TCP11L1, C11orf68, SPR, ARL6IP1, CRAT, LGMN, CAMSAP1, OSCP1, ATIC, NDUFA13, TMEM130, FIBCD1, ARHGAP26, SERPINB6, IPO9, PTGR2, NDUFA10, SHANK3, CLDN10, FBXO6, KIFC2, TBC1D9, SLC25A3, ATP6V0C, BBS1, TNS2, KAZN, PHACTR3, ERF, MT-ND5, AP2B1, DNAJC13, PACSIN1, EIF5, NUDT7, SEMA4A, CFAP418, HSPA12B, PARD6A, TMED8, BCR, TNS1, FLRT2, PCDHGA2, UBQLN2, ARPC5L, CTNNA2, CAMKV, YWHAE, SEPSECS, NINJ1, LRRTM3, RHOF, KATNB1, MLIP, AGBL4, ADIPOR1, ANKRD34A, HSDL2, AIFM3, NPEPPS, KCNN2, LINGO3, MON1A, GPT, JAKMIP1, PLEKHA6, TAOK2, ASAP2, KGD4, MAOB, TRIM2, VAT1L, FAH, COMTD1, HRH1, CTTNBP2, PPP6R2, SLC22A23, TXN2, CASKIN2, UBE2K, NUDT3, MDGA2, PTGES3, PDE2A, STAT5B, AGRN, CD38, TRAPPC4, SEPTIN9, AP5Z1, COPS8, FN3K, FSD1, ATP5MG, PSMD9, SLC24A3, GNB5, PIP5K1C, DNM3, FAM81A, CDH12, OTUD6B, CAB39, OSBPL6, GIPC1, PSMB2, VTI1B, HOMER2, LDHA, PC, SCCPDH, CHP1, DNAJC30, IMPDH2, RASIP1, FTL, PSMD12, DCUN1D2, INPP4A, SLC7A11, SEPTIN7, TLNRD1, PRKRA, PFN2, LETM1, ASTN2, FCHO2, ATG16L1, RAPGEF3, ASRGL1, GSTZ1, MFSD6, ENPEP, AMPD2, BLOC1S4, RGS17, KLC1, NANS, KCMF1, GIT1, GSN, DAB2IP, GNAI2, STMN3, PDCD6, OLFM2, UBXN6, VKORC1L1, SLAIN2, SPARC, FERMT2, CHL1, SELENOI, ARL4C, RHOBTB2, TMEM94, PDE1A, GLRX3, TMX3, TMEM65, MATN4, KCTD5, SATB2, N4BP1, CLTC, ARHGAP1, UBQLN1, ENTPD2, RAB14, BAG5, CORO7, MIMS1, PPP1R3F, DCBLD2, ARHGAP23, SEPTIN6, TAB1, PDE6D, PPM1F, UQCRFS1, RABGEF1, GARNL3, CMYA5, GRIA1, AKAP12, PFDN2, VPS37A, GOLM2, STK39, ARHGAP32, LHPP, HOMER1, PREP, HIBADH, EFR3A, TENM4, MAP2K4, RPS6KC1, TAB3, SLC25A5, ATL1, KIF21B, SMCR8, TUBB2A, TMEM240, MYL12A, EVL, ALDH7A1, CCDC6, TRAPPC13, TPCN1, CHUK, FAT3, DHPS, BBS7, EXOC5, USP25, KIAA1217, NOL3, SUSD2, ATG7, GDI1, TYRO3, ANK1, MYO1C, AP1S1, CD34, NT5C3A, UBAC1, MAOA, ATP6V1E1, FBXO4, VSNL1, SLC18A3, DENND5B, NDUFAF3, CDK5R1, PLCD1, NCAM1, HUWE1, CSNK1G3, REPS2, TRAPPC2L, MAP3K10, AFTPH, TRIM36, PGD, PLXNA1, SLC25A12, CTDSP1, ARSA, ME3, AP1M1, DLGAP4, RNF123, YWHAZ, NARS1, MDP1, NDEL1, THNSL1, ARHGEF28, PAIP1, BOLA2, PTPRU, UMPS, CACNA2D3, PIN1, SDC3, TOMM22, APBB1, SEPTIN5, SNX19, CMTM6, CARMIL2, GPS1, PLCH2, RAB8A, CYP2S1, COX5B, PPID, RBP1, HECW2, CD200, CHAT, TSC1, UAP1L1, CDH4, USP21, RAB22A, LRCH3, CADM2, CSNK1E, PDZD11, VPS11, EPB41L2, RAB5B, EXOC2, RPS6KA2, TRAPPC1, CRYBB1, RAB9B, PACC1, KCNAB1, SHANK2, ATOX1, WDR45, UBE2N, ACADSB, HS6ST3, RGS6, AGAP1, CRK, PRR36, ATP5MK, ITSN2, MIF, PTPN23, GGPS1, ISYNA1, PPP5C, MSTO1, PAPSS2, ATG5, CAPN2, USP32, TPBG, EEF1E1, KANK3, CSTB, WFS1, PIK3R1, TMEM132A, SPIRE1, PGLS, FBXO44, PTEN, ETHE1, GNL1, TFB1M, C12orf57, ASIC1, SLC9A1, VPS50, DAD1, PACS1, IMPACT, TPD52, KIF3B, MFAP3L, FBXL4, SHPK, UEVLD, FSCN1, EXOC8, NAA38, ASNS, SIPA1L1, HDHD2, PPP1R16A, CDH11, RTN2, AP1G1, ITPKA, OGDHL, RHPN2, EPHA6, EIPR1, ABHD17B, LMTK1, MAGEE1, RETREG2, NAE1, OSBPL10, PRNP, COMMD8, COPS2, DUSP12, FLII, MAPRE3, LY6H, MTX3, USP7, PDE4D, GRAMD1B, CCM2, ALCAM, RDH13, PPP2R2A, GMPPB, USP8, TRAPPC12, CDK17, INPP5B, WWC1, BRAF, DNM1L, EPG5, LMTK3, RELL2, PPME1, DNAJB2, TUBGCP6, MAL2, SEPTIN3, XXYLT1, TBCC, CAST, WDFY3, COMMD7, GET4, ADCY6, LYPLA2, LANCL2, SNX5, SMYD5, GGT7, ARHGAP33, NIF3L1, CAMK1, ST6GALNAC5, TPGS1, LGI2, RAB27B, OSBPL1A, CHMP5, WDR1, EIF2B5, DPY19L1, MT-CO2, GNPDA2, LRRC4C, DMD, OSBPL3, SRM, SVIP, CDH10, DHRS1, PTPN4, TTI1, TRAPPC8, RNF11, YKT6, DCAF5, DDAH1, COMMD2, PTPN9, WWC2, HSPA12A, ARHGEF1, BOLA1, DOCK6, ATP6V1H, STUM, GALK2, ADGRL1, CCZ1, ACSF3, LAMP1, PEX10, KCNJ3, PANK4, PRKAG1, PSMB1, WIPF2, IQCB1, RFTN1, VGF, MKLN1, DCTN3, CACNG3, TANC2, HCN2, EFNB1, GALNT9, MAPK11, HSPA4, DIP2A, TENM3, RWDD4, C4B, NEK4, CD99L2, AK3, UBA3, FBXO11, KCNIP3, NIBAN2, PYGL, FARP1, IGSF21, ADSS2, GUCY1A2, NSFL1C, PEG3, HIGD1A, TBC1D22B, BAG2, PLEKHA7, ARF6, SHROOM2, FRS2, MAP2K7, USP24, FAM241B, CDH8, COXFA4, ANKRD33B, PEX5L, CTNNA1, RABGGTB, HYKK, MAP3K13, PDE4A, WDR44, DNAJB1, NDUFB3, PPP2R1A, PEX14, UBA1, MAPK9, WDR41, MCTS1, GOLGA4, FNBP1L, STX1B, ROCK2, PRPS1L1, GRID2, NDUFB8, SLK, TTC9, RGS14, FCHO1, TBC1D25, CEP170B, N4BP3, UBR4, PARP12, ZNRD2, ELMOD1, TUBB3, GID4, DECR2, PLPBP, ASPNAT, EXOC4, ATP6V0D1, SNRK, MARCKS, RPS6KB1, SPAG9, GABRA1, KCNAB3, MICOS13, S100A1, BRINP3, CSNK1D, CORO2A, PSMD3, COMMD5, APOO, STK24, C3, BECN1, ATP6V1D, JPH4, AKAP1, TRPC5, ELFN1, TAMALIN, GUF1, IPO5, BCAN, VPS51, MTFP1, GOLPH3L, DPCD, GNG12, DOP1A, PRPSAP2, TXN, PPP2R1B, FYN, HERC4, TPH2, NARS2, PTPRF, VPS28, MTHFD1, RALA, NDUFAF2, CHMP7, TMSB10, GPR37L1, ADCK1, MATN2, EPHB6, GRM5, CNTN6, ZFYVE1, TMEM167A, MARK1, FAM171A2, TKFC, RABEP2, SELENBP1, KLC2, GLRB, GALK1, DACT3, ADGRL3, TUSC2, CDK16, TMEM163, ITPR1, PPP1R7, MTERF2, CNTNAP4, PSME3IP1, CDK18, UBE2Z, RALB, EIF4H, SYNGAP1, RAB11B, ATL2, ARPC2, RABIF, TMEM119, ADHFE1, PPP1R1B, NAP1L4, ABCG1, AGPS, CLEC16A, ACAP2, KLC4, INPP5D, CRYL1, PPP1R12A, IRGQ, USP14, KCNJ9, GCLC, FNTB, STMN4, AKAP10, TLE3, TUBG2, CUL3, PLPPR3, PSME2, PFN1, ESRRA, GLT1D1, FNTA, LRRC7, WDR13, PCDH1, ANKRD63, MT-CO1, CCDC43, ABCA5, FAM151B, CARS1, PAK3, KIT, KIF5C, SCAMP4, TAGLN2, GPI, MPRIP, PLS3, KCTD18, MMS19, DST, ARAF, HAGH, WDFY1, ISCA1, KATNAL1, CPNE8, MOB4, CDK5R2, MICAL3, RDH14, PGP, NANP, CTNNAL1, SLC6A17, SNAP25, GOLGA7B, SRPK2, LRRN1, MYH10, MAPK8IP1, ADAP1, OXSR1, CSNK2B, VPS26C, UGDH, LRRC73, TMEM178B, PRAF2, TTC39B, EMSY, ZC2HC1A, OTUB1, NAA10, SRCIN1, SHOC2, CETN2, ANKS1B, CX3CL1, SEPTIN8, RAD23A, ANKRD34B, CDKN1B, NDRG1, EXOC7, CAMK1G, IFT81, DCTN6, PLCG1, STX6, ATG3, DLG1, GAS7, RPTOR, FAM13C, CSMD2, MMAB, PPM1K, NECAB1, ATP6V1G2, MVK, ANKRD13D, RCAN2, NDUFS2, PLCL2, ADCY2, COG2, PHAF1, NUDC, DNAL1, NEURL4, FBXL16, ARNT2, ITGA3, CTNND2, DMAC2, PLCB4, BIRC2, PREPL, CRHBP

Column: 41467_2025_63119_MOESM11_ESM.xlsx-Figure_1g-Unnamed_9
Genes (1600): JAM2, EPB41L3, ABL2, RGS8, MINDY1, SIGMAR1, SLC38A1, CABLES2, NAPEPLD, NRCAM, KIF3A, PTCD2, MVD, ANKRD52, STON2, GLS, NAV1, SPAG9, EMC10, VAPB, ACBD5, ARHGEF4, MAP1A, LRRC10B, CLIP3, GBA1, RNF34, SNX18, RNF170, PRKCA, HGSNAT, TNK2, OSBP, BIN1, GAS2L1, LRRC8C, ASB1, WDR47, ANO10, ANO3, LNPEP, ATP1B1, UBAP1, PARD3, TBC1D10A, HK1, PHKA2, DLC1, LLGL1, DUSP15, LUZP1, TFRC, EHHADH, NDUFS1, DHCR24, ASPHD1, CHST2, SPECC1L, KYAT1, DBI, MMAA, FGF13, FRMPD4, CYBC1, HDAC4, ENPP6, USP38, BNIP3, SORBS3, ARG1, GPAT3, CRACD, GNAS, PADI2, APOA1, PGRMC2, MYH9, RASSF2, SLC25A26, SCD5, WIPF3, PRKDC, PFDN6, EPS15, RTN4RL1, EHD1, UST, SEMA3E, RIMS1, GDPD1, GOLGA5, PLXNA4, SH3GL2, SLC4A2, RUNDC3A, LARS1, NPTX1, ATP8A2, MTRFR, MOG, TJP2, SPG11, CRYAB, CRLF3, EMC1, ZER1, ANKRD29, TRAM1, ABCF1, TESC, CCDC134, MIGA2, KNDC1, TMEM63B, ECSIT, ITFG1, FITM2, ABCE1, KPNA3, RNF157, APRT, HERC2, MYO1D, SLC35F3, ERLEC1, TBC1D13, NICN1, HEXB, NCK2, ACO2, NDUFAF7, CHM, AGPAT3, ACOT2, APP, MPND, NECTIN1, ATP7A, PPP1R37, ACTB, SMPD1, LMBRD2, CD82, NDUFB4, CEP131, TBC1D22A, PLS1, GABRA5, INPP5K, FGF1, PCYOX1, FHL2, ATP6V1B2, ETNPPL, TACC2, CPEB3, TIMM13, AREL1, ANO6, ADAM11, ODR4, USP33, EFNB3, PPM1H, KCNQ5, STARD3NL, SUSD4, TGM1, HSPA14, AUP1, UNC45A, PCSK1N, SLC27A2, PTGDS, CAMK1D, ZDHHC17, KARS1, NDUFA8, IDH3A, HSP90AA1, ANXA5, LRIG1, SNCG, MAP2K2, SEPTIN4, BZW1, OTUD4, CCDC124, WASL, KLHL26, LZTR1, PKN2, NAMPT, RAB33A, GAMT, JAKMIP3, KLHL22, DYNC1I1, EDF1, DNAJB5, TMED5, GPCPD1, IFT46, EPHA4, ARL2, MTSS1, LAMTOR2, EXOG, STK4, DGKG, KCNC1, WASHC4, UBL3, ANKMY2, GPT2, NACAD, MAGED1, SLC44A1, LARP1, CAMK4, EIF2B4, TTC5, SETD7, DRG1, PLAAT3, LRRC20, PFKP, SMAD1, FBXO2, TXNRD3, CISD3, TRABD, GMFB, NBAS, LYRM4, ITIH3, PRKCE, ACE2, ATP5F1A, CGNL1, PHKG2, P2RX7, MAN2B1, DLG2, TSC22D1, PIK3C2A, SGPL1, MTHFD1L, RPL19, WDR11, STIM2, DPYSL2, TRIM9, PTGS1, KBTBD3, STARD5, WDR7, NEFL, ATP5IF1, RPS6KA1, QPCT, SOD2, MAGI3, SLC25A1, RRBP1, ACSL4, PSD3, BEGAIN, AIP, JMY, GABARAPL2, BSDC1, TRPC4AP, DNAJC7, FER, FAM234A, SNCA, ASCC2, SLC38A3, SLC25A22, SLITRK4, PLLP, RAP1GAP, MEMO1, SCN4B, GDAP2, ASAH2, CFAP298, ARFGAP1, SSH2, HAPLN1, EML2, PRKCD, MLEC, SLMAP, KCNC3, APLP2, SYNJ1, PHLDB1, RTN3, RYR3, UBE2B, CDH19, ACSS2, MGLL, HACL2, WDR20, AVEN, SNX15, PFDN1, FAM20B, USO1, MOBP, DNAJC10, TKT, FKBP1B, CHRM3, RUFY3, CNNM4, TOMM34, ATP2A2, MBP, UFD1, GALNT17, DSTYK, ETFDH, SNX10, FGF12, COL4A1, UBE4B, NUDT12, RINT1, ARMH3, HECTD3, LDLR, SOD1, ITIH2, CAB39L, HSPA13, TCAF1, SLIT2, RPS11, TXNDC17, OGFRL1, MARS1, ARHGEF10, PLA2G7, MAPT, NUDT5, PTK2B, TF, GGT1, RAB7A, SYT3, PIGT, BCL11A, GAREM1, RAB18, TBC1D9B, GPAM, COG5, NOCT, LTN1, SYNM, GPX4, LIPA, CLSTN2, PSMD5, LAMP2, ANKRD44, PCNX1, CLCN7, SYN2, CHN1, SRPRB, EIF2AK2, PRRT2, MTMR12, PEX7, WDR81, RASSF8, RPS29, GRIP1, EARS2, NDST1, GFM2, CNP, IQSEC3, HMOX2, NCKIPSD, MAP3K5, RAB1A, STAU1, OCIAD1, PHLPP1, PCDHAC2, THY1, DFFA, CPLX2, ACTBL2, MAP1B, SYAP1, TAGLN3, BLTP2, CTSB, TPPP3, OXNAD1, AMPH, MARK2, SBDS, ACTN2, RPGRIP1L, ACAA2, RUNDC3B, TDRP, WWP2, ZYG11B, LMF1, AHSA1, PIK3R2, ACP2, ARHGEF25, SEMA7A, SPOCK1, ENPP5, AK4, ANXA1, SLC35E1, ABHD4, CLCN6, KPNA1, EPN2, SLC25A20, APPBP2, AMACR, RAPGEF2, SLC25A13, TUBB4A, TMEM114, CPEB1, EMC7, POLG, GYG1, OPTN, RERG, MPP3, VCPKMT, EPHB2, DNAJC24, FA2H, HID1, ATL3, DZANK1, PLCL1, PNPLA6, FOXRED1, AIMP1, LCLAT1, GK, VWA5A, CDC42BPA, NPY2R, UBE3C, SRGAP2, RHOG, DNAJB14, RASSF5, TPT1, SLC2A6, PTPRG, TMEM70, FBXW5, ERBB3, FKBP3, LPAR1, TTLL1, APOD, BIRC6, URGCP, HKDC1, SDCBP, GRB2, FABP5, EIF5A, ANXA11, CTBP2, RWDD1, PLTP, RELA, LRSAM1, CLINT1, EEFSEC, TCF25, ZC3H15, RRAS2, CAMSAP2, CLYBL, CLIC4, EPDR1, SNX32, VMP1, GSDMA, TMCC3, ENPP4, PHYHD1, FBXO45, CCT8, LRRC8A, RYR2, EEF2, PZP, C2CD2, OGDH, SCPEP1, NQO1, SPTLC2, ATP9B, NFKB1, ERBIN, ACACA, TRIP4, IDUA, SLC25A18, NEMF, PLEKHB1, CMTM5, ETF1, TMEM126A, NHSL3, MTM1, PDHX, NPR2, TANC1, TMEM151A, AKR1B10, NDUFA11, NRGN, ADI1, TTBK1, HIP1, PARK7, CHKA, GUSB, EIF4G3, RAB31, PTPN12, TMCC2, IL16, NEFM, AHCYL1, GJC3, MSMO1, POGLUT1, UGGT2, NPDC1, TUBA4A, COPS7B, LARP4B, SYNJ2, DZIP3, ISLR2, ABHD12, PLA2G6, FADS3, RNF25, RGS3, ATP11A, ATRN, SLC12A9, KCNQ2, SRGAP3, PPM1B, SEC62, LUZP2, IDH3G, ACSL1, HSPA9, DNAJA4, PGPEP1, RPL28, GJC2, GOLM1, ARFGAP2, BORCS6, UGCG, CAT, JOSD2, PJA1, AGAP3, NOMO1, APBA2, TXLNA, TTR, RANBP6, QSOX2, TPST1, SKIC2, BTBD8, PGM2L1, STX17, ZAP70, CADM3, CPT1C, LPCAT1, CSDE1, ALDH3B1, SNX13, LDAH, AKAP6, REL, VAMP4, ZDHHC3, FECH, STK25, MAP4K3, SLC25A33, APLP1, MAN1A2, RIMBP2, FMN1, POLRMT, SNN, CHIC1, UBE2G2, SIRT2, THG1L, PPP3CC, COG4, PCYOX1L, ARL5A, TMEM143, KLHL3, NECTIN3, ALDH1L1, COX6B1, SPEG, UFSP2, UCHL1, PCK2, CD9, GTPBP8, NUDT14, ARFGEF3, NISCH, RNH1, PRKAA1, SNX6, PPCS, PCMTD1, DHRS7, COPG2, RHOA, GNB2, CFAP54, AACS, COQ3, MICALL1, PFKL, EMC4, RAB3GAP1, ABHD5, CSNK1A1, RPL35A, PCDHA4, RABEPK, KIF1C, PDHA1, DDHD1, USP54, GPR37, RUSC1, CPNE7, AAK1, EFR3B, PTGS2, DARS2, CCT4, CDR2L, UBXN4, SCN1B, NPC1, CACNB3, CCT3, SRPK1, SELENOF, HMGCS1, APBB2, ELN, STARD7, CDC50A, DDX3Y, TSPYL4, FAM177A1, NECAP2, DNAJC6, NDUFB1, SLC25A16, HECTD2, NRXN3, UBE2J1, LSM11, TMEM135, TECPR1, STK11, ASCC3, TMEM160, PLD1, UBE3B, PTPRC, MRPL18, GDE1, EPHX1, SLC38A2, PRMT5, ACAN, FSD1L, SIPA1L3, SMAD2, SPART, SANBR, ATP2B1, ACHE, PGAP1, SNX9, TMBIM1, COG1, MYO6, TXNDC15, PTP4A2, HECTD1, LAP3, PLBD2, SLC43A2, PROM1, DPY19L3, CRABP1, DNAJC16, WNK1, LSS, SCN8A, ERGIC3, CBL, UBTD2, PDPR, TBK1, PPP2R5B, UBR1, MAP1LC3B, LRCH1, PDE8A, CNNM2, CPE, RAB2B, SNX33, SHFL, TBC1D5, CMPK2, SPTLC1, SARAF, ARL8A, GRPEL2, CST3, TMUB1, CCDC32, OSTF1, SLC12A2, TRIM46, CAPN5, MTMR10, ZNRF1, MB21D2, ASPA, PRKAB1, DAAM2, VPS13B, COQ5, CA2, GTPBP3, S100A13, DOCK4, ITM2C, MOSPD2, SNX7, SEC63, IFT140, LONP2, DNAJC5, ARAP2, TSLIG3A, PSMB4, CHDH, USP31, MCUB, SCFD2, CAPZB, RUFY2, ABHD6, LGI3, CTIF, ZSWIM8, PHOSPHO1, ATP9A, TMPPE, TGFB2, ALG2, AGPAT5, UBE4A, IARS1, POLDIP2, ABCF2, CERK, EHD3, RAB9A, CALHM5, ZFAND2B, PLAT, GAS2, SRPRA, RCBTB2, NETO1, COTL1, PKP2, CAPN1, B4GALNT1, SPOCK2, SCRN2, RASGRP1, DNAAF5, TRMT10C, FOCAD, INPPL1, TPP2, SCFD1, HERPUD2, CSNK2A2, RCBTB1, STRIP2, STX18, FAM110D, MEGF8, PLIN4, JUP, IDS, AXIN1, FKBP8, INA, NDUFAF5, SPRYD7, ITPK1, FBXO31, CACNG2, HERC1, SHISA6, DENND5A, SKIC3, CACHD1, FBXL20, LAMTOR5, AFG1L, TIMM10, SLIRP, HSPA8, MTCL3, CNKSR2, SPRYD4, SLC6A9, HDLBP, MRI1, ABI1, MALSU1, PRKAR2A, DYRK2, TANGO2, SERINC1, SEPTIN8, SPATS2, BTBD2, MYH14, AKAP13, NFU1, CLSTN3, CALU, MTMR6, GATD3, FLRT3, PELO, GRIK5, YTHDF3, HPCA, SLC6A8, CLIP2, PANX2, SEC61A2, COL15A1, SNAP47, HOMER3, GEMIN6, ABCA3, SAR1A, GFAP, HARS2, RSPRY1, FHL1, ECHDC1, PEX16, GPRIN3, SLC25A29, FAM149A, ARVCF, AARS2, IQSEC1, HACL1, ACOT1, IRF3, ROGDI, TOR1AIP2, ARHGAP39, GPAA1, EDIL3, KLHL2, ALDH18A1, RASA3, RAP1A, DCLK1, SYNDIG1, TMBIM6, USP53, ACOT9, SDHA, HEPH, GAK, ARHGAP21, ZDHHC14, CLUH, GAD1, MATK, AMER2, STAMBPL1, MADD, NIBAN1, ACY1, PPM1E, MINK1, LRRN2, KIAA2013, TTL, PIP4K2C, NCAN, LACTB2, GRIN1, HABP4, GPC1, PSAP, ALG11, AMFR, MAPK8IP2, SYVN1, TAX1BP3, SLC27A4, LRRC59, ELOB, ACOX3, EIF6, CORO2B, BRINP2, SLC24A2, LARGE1, ATP1B3, TRIM32, SLC41A3, CACNA1A, CNTNAP2, LIAS, LPIN1, CCDC91, TBCK, AKR7A2, ACSL6, ATXN2, LYPLAL1, NEK9, AKT3, ELMO2, CSRP1, MAP4K5, DNAJA1, RIDA, IDI1, MED12, NRIP3, TMEM41A, NAPG, DOP1B, ETNK1, RAB1B, KHDRBS3, JAM3, CLIP1, GPX7, ENDOD1, TBC1D10B, MAP1LC3A, SH3BGRL, PFKM, MBNL1, ASTN1, PLP1, RDH11, EEIG1, REEP5, HAPLN2, RAB15, ASCC1, CLTA, VPS13D, DST, TUBB, ATP5ME, FBXL22, SAT2, PLEKHO2, NDUFAF1, NEFH, VARS1, SLC6A6, ARL8B, TMEM68, PURG, DDR1, SLC25A46, PGBD5, CALR, DEGS1, TTC39C, MYO18A, ADH5, BACE1, FRYL, LRRTM1, TMEM63A, DOCK1, IDH3B, SIK1, CAMTA2, SLC7A8, DMXL2, DAAM1, RWDD2A, TLCD4, ARL1, ELAVL2, INPP1, DYNLT1, ERMN, SOS1, DCLK2, AGO3, SELENOM, UGT8, LSAMP, PRAG1, LRRC8D, AGPAT4, CA14, STT3A, DOCK9, EEF1D, SMPD3, SLC45A1, BICD2, IGFBP7, BPGM, PACS2, FEM1B, ENO1, HPS3, APC2, MSRB2, ADSS1, ACAT2, SIDT2, CHGB, SERPINC1, TRIM3, ANKLE2, ABAT, SUCLG1, FLOT2, SLC39A11, AUH, GOT2, CTNNA3, DOCK5, TAOK1, ARHGEF26, SCN2A, UBE2O, KCNA1, TSGA10, PREB, ELOVL4, BSN, UBAP2, LMAN2L, NELL2, NECAB2, PYGM, CYP51A1, SRD5A3, NT5E, COQ4, PICALM, BCAS1, SLC17A8, PPP1R14A, SYPL1, SLC6A11, LRRC47, FAIM2, PGAM1, VCAN, MYO1E, DGKB, YJEFN3, NHLRC3, SYT11, NRDC, PGK1, PJA2, RAB10, DNAJA2, ATG9A, DARS1, TNS3, COMMD3, DNM1, DLGAP3, IFT88, ANK3, B3GAT3, ARMCX2, NT5DC3, NRBP1, ARHGEF17, HEXA, DGLUCY, EHBP1, SEL1L, UNC13A, FCSK, EIF1B, CNTNAP1, WDTC1, MPP1, HSD17B7, ANKS1B, KIF3C, ZDHHC20, UBE2Q1, SPATA2L, RALGPS2, BLTP1, ANLN, CABP1, SACS, SDF2L1, CCT5, CEND1, TEX2, YME1L1, CDC37L1, MCAM, GATM, NEDD4L, SLC25A19, STIM1, STRADA, RAB35, SSR4, RHOT1, CPNE6, PTPN3, SPECC1, LDHD, STXBP3, STAU2, STXBP5, AAGAB, FLNB, KCTD3, CACNG8, FMNL1, FASN, SH3GL3, B2M, AP4E1, MAPK10, FAR1, TIMM9, PPP1R9B, ARHGEF6, RAB3GAP2, MUL1, SLC7A5, ERO1A, ERC2, EDRF1, TM9SF2, TIMMDC1, MSRA, CCP110, NIPA1, CDC42EP1, WSB2, RETREG1, MARS2, MEAK7, FRMD8, REM2, SMS, OXSM, TSPAN2, LARP6, IFNGR2, RNF13, ARMCX3, CYP4X1, USP20, HSPA5, MAEA, KCNAB2, DTX3L, SPNS1, GNA12, PRKCQ, RAB33B, CYTH3, NSMF, FGFR1, SYT13, UBR3, DNM2, UBAC2, SEC24A, TIMCC, CNTN2, UBE2H, SCO2, SNAP23, VAPA, TPMT, VAMP7, DLAT, TMEM263, FBXO21, IGF1R, PIGK, INPP5J, PNPT1, MCF2L, VPS4B, COQ9, HEBP1, ATP8A1, PDXDC1, CADPS, ELMO1, YARS1, OTUD7A, NPEPL1, ST8SIA3, RPH3A, INPP5E, SEMA3G, SLC30A9, NUDT19, FASTKD2, RRAGC, NOL6, NCLN, AMOT, EIF4G1, PSME4, PPFIA2, ALDH3A2, NMRAL1, CAMK2A, HDAC11, STOML1, IL33, ABCA2, ESYT2, CLCN4, TOGARAM1, ECPAS, CLASP1, SEMA6B, SLC4A4, WBP2, MAPRE2, NEK1, STAMBP, NCEH1, SNAP29, COQ8A, WDFY2, NDUFV1, TUBA1A, TMEM126B, HTRA1, HSPE1, CRPPA, LRFN2, TSPAN15, CHRM2, NUBP2, PDE4D, WDR45B, MVP, SBF1, LIFR, RAB40C, HARS1, MIEF1, MYO9A, FAU, PRKAB2, ARHGEF12, GRIA1, PBXIP1, NUFIP2, TECR, GM2A, ROBO1, CADM4, PNPLA8, TPGS2, SGSH, PRKAG2, PIP4P2, DIS3L2, TRIM37, ENPP2, CSRP2, SORT1, PDK2, ETFB, IMMT, ABLIM1, DNAJB11, GLG1, ABHD13, GIGYF2, PLEKHF1, POMGNT2, ATP5F1C, SORBS1, UBE2G1, CYCS, GALC, ENO3, GDI2, CCT6A, TAPT1, TRAF3, TARS3, MIB1, GOPC, EML1, RAB3IP, CPM, SCRG1, TIPE3, ACADVL, PI4K2A, CDK5RAP3, TPI1, ACAP3, PSAT1, DYNC1LI2, AKT1S1, UNC5B, DENND11, KCNJ10, RABAC1, RAB21, ENTPD6, DAPK3, FBXL7, LRRC4B, CMIP, STARD3, SPTBN4, GALNT16, TTYH2, PCYT1B, PAG1, NHERF2, AP4S1, ADPGK, RAB26, SREBF2, WDR59, ACYP2, MTMR2, SCN1A, SEMA4D, FNBP1, GSTP1, SRC, GRK2, UNC5C, DPYSL3, FKBPL, SLC17A7, EXTL3, TUBA8, LETMD1, NMNAT2, CA4, NAGLU, TRPS1, NRN1, PPP2R2C, POC5, PRMT3, LRRC49, FAM91A1, CAMK2B, NPC1L1, ATG4C, LRP6, TGM3, TRAP1, SLC7A14, IP6K1, CDK14, HECTD4, TCAIM, MGAT2, UBL7, PPP2R5C, CLMN, GOLGA7, MARK4, COQ6, NPTXR, YIPF6, ITFG2, AP3S1, AGTPBP1, TUBB4B, NQO2, PDHB, OS9, NDRG4, AFDN, RIPOR1, CLCN3, SNPH, DENND1A, RHOB, ACSL3, HSPH1, CACYBP, PPP1CC, HSP90AB1, RAB30, VIM, STAC2, GRIA4, OLIG1, RGP1, BRINP1, RETREG3, LPCAT3, WDCP, PSMC2, TRAM1L1, ANK2, MANBA, UBE2R2, CCT7, ATP1A2, PYCR2, OTUD7B, EIF2B2, DRG2, CPNE4, GRB14, TBC1D19, PDK3, PLEC, SSH3, SIAE, CD109, TM9SF1, JAKMIP2, SLC10A4, TMF1, ZFAND1, PGAP4, ELFN2, VAMP3, ANKRD13A, ITCH, ERP29, RTN4, CUEDC2, ALDOA, DGKE, CCDC47, DMXL1, DHCR7, MTMR1, CLMP, BRAP, GRIK4, HAPLN4, DDHD2, GAB1, RAB39B, EEF1A2, PHACTR4, STX4, IYD, PIGS, ABHD3, BCAT1, YWHAH, RDX, TXNL1, SIRT3, MAP7D2, ATP1A3, CFAP410, NSUN6, SETD3, IREB2, PPP3CB, MAG, TUBAL3, ATP5F1E, BCAR3, SNX1, ADO, SNAP91, GSPT2, ATPAF1, ZZEF1, QDPR, KCNMB4, TMX1, IDE, PSMD4, BOK, SUCLA2, PGS1, TMEM63C, EEPD1, FAABTP, PLEKHA1, SDF2, USP19, PEAK1, ARCN1, TIGAR, FRY, MAST4, DPP8, GLIPR2, VCP, PRICKLE2, AMIGO2, FGD4, EEF1AKMT1, RPAP3, RRAS, BORCS5, REEP2, NLGN1, DGKD, ARHGEF11, MPZL1, PALD1, REEP6, GLS2, TXNRD2, RAB6B, PPP6R1, LIPT1, TMCC1, ABLIM2, RNF14, NT5M, THNSL2, STRAP, INF2, RUFY1, B3GALT5
